Paper: PMC9910429
Gene lists read by software from the paper's tables and supplementary files (Rummagene). Names were converted to human gene symbols, whatever the organism studied; row order is not kept.

Column: pnas.2214874120.sapp.pdf-1-Unnamed_0
Caption: Appendix 01 (PDF)  Click here for additional data file
Genes (5): CASP3, FASN, PLIN1, PPARG, UCP1

Column: pnas.2214874120.sapp.pdf-9-PIK3C3
Caption: Appendix 01 (PDF)  Click here for additional data file
Genes (6): CASP3, FASN, LAMP1, PLIN1, PPARG, UCP1

Column: pnas.2214874120.sapp.pdf-10-Symbol_used_in_figures
Caption: Appendix 01 (PDF)  Click here for additional data file
Genes (12): ADIPOQ, ATG7, EGFR, FASN, GAPDH, LAMP1, MAP1LC3A, PIK3C3, PLIN1, PPARG, RUBCN, UCP1
